Source: Rummagene, which extracts columns of genes from supplementary tables. Genes are given as human symbols even where the study used another organism, and not in the table's order.

Genes (9): ARHGEF15, C6, MAB21L3, C3, NUCLEOLIN, USE1, C7, BBS9, TBL1XR1
Column: v1.xml-Table_1-SAL

Paper: PMC4980176
